Paper: PMC9209453
Source: Rummagene, which extracts columns of genes from supplementary tables. Genes are given as human symbols even where the study used another organism, and not in the table's order.

Column: 41598_2022_Article_14610.nxml--Items
Caption: and CXC chemokines were retrieved from ChEA and miRTarBase databases and summarized in Tables **2**  The most significant TFs associated with CC and CXC chemokinesA: Upstream TFs regulating CXC chemokinesRELAESR1ERGSUZ12EEDB: Upstream TFs regulating CC chemokinesPBX1DNAJC2BP1IRF8TCF21IRF4CBPNR1H3STAT6
Genes (39): CXCL17, CCL1, CCL5, CXCL11, CCL25, CXCL6, CCL20, CXCL14, CCL2, CCL16, CXCL5, CXCL12, CCL15, TBXT, CCL27, CCL24, CCL11, CCL3, CCL17, CCL8, CXCL2, CXCL3, CCL23, CCL14, CCL28, CXCL16, CCL19, CCL13, CCL21, CXCL13, CXCL8, CCL26, CXCL10, CXCL1, CCL18, CCL4, CCL22, CCL7, CXCL9

Column: 41598_2022_Article_14610.nxml--TF
Genes (13): SUZ12, IRF4, NR1H3, TCF21, IRF8, RELA, DNAJC2, PBX1, DLX4, EED, STAT6, ESR1, ERG
